Paper: PMC5374559 (part 1 of 2)
Source: Rummagene, which extracts columns of genes from supplementary tables. Genes are given as human symbols even where the study used another organism, and not in the table's order.

Column: 12859_2017_1462_MOESM2_ESM.xlsx-Sheet1-Gene_1
Caption: Thus, we used two criterions to evaluate the identified biomarkers (see Additional files 1, **2**)  biomarker-GSE27342.xlsx, the identified biomarkers of GSE27342 dataset. (XLSX 30 kb)
Genes (383): A2M AAGAB AATF ABCC9 ABL1 ACOX1 ACSL3 ACTB ACTG1 ACTL6A ACVR1 ACVRL1 ADAM15 ADAR ADCY6 AGFG1 AHR AKT1 ALDH2 ANXA2 AP2B1 AP2M1 APAF1 APH1A APP AQP1 ARHGEF18 ARHGEF6 ARIH1 ARRB2 ATF7IP ATM ATN1 ATP1A1 ATP2A2 ATR AVEN AXL B2M BACE1 BAD BAG6 BANK1 BAX BCAP31 BCL2 BCL2L1 BCLAF1 BCOR BCR BGN BID BIRC2 BIRC5 BLM BMP1 BRCA1 BRCA2 BRIX1 BTK CA2 CACNA1D CALM1 CALR CAND1 CANX CAPNS1 CASP3 CASP4 CASP8 CASP9 CAV1 CBL CBX5 CCAR1 CCL21 CCL5 CCR1 CCT3 CD14 CD19 CD22 CD4 CD79B CD8A CD93 CDC25A CDC25B CDC25C CDH1 CDK1 CDK17 CDK2 CDK4 CDK6 CEP55 CFL2 CHD4 CHEK1 CHEK2 CHM CHN1 CHUK CIB1 CLTC CLU CNOT2 CNOT6 CNTNAP1 COL1A1 COL1A2 COL3A1 COL4A1 COL4A2 COL5A1 COL6A1 COPS5 COPS6 CREBBP CRK CRKL CSF1 CSF1R CSF2RB CSF3R CSK CSNK1A1 CSNK2A1 CSNK2B CSTF2 CTLA4 CTNNB1 CTNND1 CTSB CUL1 CXCR4 DAB2 DAG1 DAPP1 DAXX DCN DDB1 DDX3X DEDD DFFA DLG4 DNAJB2 DOK2 DOK3 DOK5 DPM2 DSC2 DSG2 DSP E2F1 E2F4 ECM1 EEF2 EFEMP1 EGFR EIF2AK1 EIF2AK2 EIF2B1 EIF2B2 EIF2B5 ELF1 ENG EP300 ERBB2 ERC1 ERG28 ETF1 ETS1 F2 FADD FANCF FCER1G FCGR2A FCGR3A FGF7 FGFR1 FGFR2 FHL1 FKBP1A FN1 FOS FOSL1 FOXO1 FYN GAB3 GALNT12 GDI1 GIT1 GNA12 GNA13 GNAI2 GNAS GNB1 GNB2 GOLGA1 GRB2 GRK2 GSK3B GTF2E2 GTF3C1 GTF3C2 GZMB HCFC1 HCLS1 HDAC1 HDAC2 HDAC3 HDAC5 HERPUD1 HES1 HFE HGS HIF1A HLA-B HLA-F HNRNPF HNRNPK HSP90B1 HSPA4 HSPA8 ID1 ID2 IKBKB IL2RB IL6R IL7R INPP5D IQGAP1 IRAK1 IRF8 IRS1 ITGAV ITGB1 ITGB3 JAG1 JAK1 JAK2 JUN JUP KAT5 KDM1A KDR KHDRBS1 KRAS KRT18 LAPTM5 LCK LCP2 LIMS1 LUM LYN MAP3K7 MAP3K8 MAPK1 MAX MDM2 MED1 MED12 MEF2A MMP14 MMP2 MORF4L2 MSH2 MUC1 MYC NBN NCK1 NCOR2 NCSTN NDRG1 NEDD4L NELFE NEO1 NFKB1 NFKB2 NFYA NRIP1 NRP1 NUDT21 NUP153 NUP62 OCRL PA2G4 PDCD6IP PDGFRB PECAM1 PFKFB2 PFN1 PGRMC1 PHB2 PI4KA PIK3C3 PITPNA PKD2 PKP2 PLA2G4A PLCG1 PLEK PLK1 PLSCR1 PNP PPIL1 PPP1R8 PPP2R2A PPP4C PRKACA PRKDC PRMT1 PRPF4 PRRX1 PSEN1 PSMC5 PSMD1 PSMD11 PSMD7 PTK2B PUM1 PXN PZP RAB27A RAB34 RAB6A RAB7A RAC2 RACK1 RAN RANBP9 RAP2A RB1 RCC1 RELA RHOA RHOG RHOJ RIPK2 RNF11 RNF144B RNF19A RNF216 RNF40 RPAP3 SAMD8 SAT1 SCAMP3 SCNN1B SEPHS1 SF3A1 SF3B1 SHC1 SIN3A SKAP2 SLC9A1 SMAD1 SMAD2 SMAD4 SMARCA4 SMARCB1 SNAP23 SOX9 SP1 SQSTM1 STAT1 STX1A STX4 TGFB1 TGFB3 TGFBR1 TLR1 TOP2A TP53I3 TRA2B TRIM25 TSG101 UBA52 UBE2I UBE2L6 UNC119 YWHAE

Column: 12859_2017_1462_MOESM2_ESM.xlsx-Sheet1-Gene_2
Caption: Thus, we used two criterions to evaluate the identified biomarkers (see Additional files 1, **2**)  biomarker-GSE27342.xlsx, the identified biomarkers of GSE27342 dataset. (XLSX 30 kb)
Genes (350): AP2B1 ATM ATR BACE1 BCL2 BCL2L1 BCL2L12 BCLAF1 BCR BID BMF CALR CAPN1 CASP8 CBL CCNA2 CCNE1 CD19 CD22 CDC42 CDH1 CDK2 CEACAM1 CFL2 CHEK1 CHN1 CHUK CLSPN CNOT7 CNOT8 COL1A1 COL1A2 COL4A1 COL4A2 COL5A1 CRK CSF1R CSNK2B CSTF2 CTNNB1 CTNND1 CTSB CUL1 CUL4A DCN DSG2 E2F1 EFEMP1 EFEMP2 EGFR EHD2 EIF2B2 EIF2B5 EIF2S1 ENG EP300 FGF7 FGFR2 FN1 FOXM1 FYN FZR1 GNAS GNB1 GNG2 GNG5 GRB2 GSK3B GSPT1 GTF3C1 GTF3C4 GZMB HDAC1 HDAC2 HDAC3 HDAC5 HES1 HGS HLA-B HLA-DMB HLA-E HSPD1 HSPG2 HTRA1 ID1 ID2 IFI16 IGFBP3 IGFBP7 IKBKB ILF3 IRAK1 IRS1 ITGA2 ITGA3 ITGAV ITGB3 ITM2B JAK1 JUN JUNB JUND JUP KLRD1 KRAS LCK LDHA LILRB1 LILRB2 LMNA LMNB1 LRP1 LUM LYN LYPLA1 MAP3K4 MAP3K7 MAP4K1 MAPK1 MAPK8 MDM2 MED1 MED12 MED14 MEF2A MITF MMP14 MMP2 MRGBP MSH2 MUC1 MYD88 NBN NCK1 NCOA3 NCOR2 NCSTN NDRG1 NEDD9 NFKB1 NFKB2 NID1 NMT1 NOTCH2 NOTCH3 NR4A1 NRAS NRIP1 NRP1 NRP2 NTRK2 NTRK3 NUMB NUP62 OGT P2RX7 PAG1 PAK2 PAK4 PCOLCE PDCD6IP PDCL PDGFB PDGFRB PDIA3 PECAM1 PELI1 PHB1 PHB2 PI4KA PIGR PIK3CG PITPNA PJA1 PKP2 PLA1A PLA2G4A PLAT PLCG1 PLCG2 PLEK PLK1 PLXNA1 POFUT1 POLR2A PPM1D PPP1CA PPP1R8 PRF1 PRKAA1 PRKACA PRKCD PRKCE PRKCQ PRKDC PROZ PRPF40A PSEN1 PSEN2 PSMC5 PSMD10 PSME3 PTGDR PTGIR PTK2 PTK2B PTPN11 PTPN6 PTPRC PTPRF PTPRU PXN QKI RAB6A RABGGTB RACK1 RAD51 RAF1 RAN RANBP2 RAP2A RARA RASA1 RB1 RCC1 RELA RGS2 RHOA RIC8A RIC8B RIPK2 RNF11 RPLP1 RPN2 RTN4 RUVBL1 RXRA S100A10 SCAMP3 SCAP SCHIP1 SCNN1B SCNN1G SCP2 SDC1 SDC3 SEMA3C SERPINB9 SFN SGK1 SHB SHC1 SIGIRR SIN3A SKAP2 SKP2 SLC2A1 SLC9A1 SMAD1 SMAD2 SMAD4 SMAD7 SMARCA4 SMARCB1 SMARCC1 SMC1A SNW1 SNX13 SOX9 SP1 SP3 SPARC SPNS1 SPRY2 SQSTM1 SRC SRF SRGN SSH1 STAT1 STAT2 STAT3 STX1A SYK TAF1 TAP1 TAPBP TBP TCF12 TEC TERF1 TESC TFAM TFB2M TFRC TGFB1 TGFB2 TGFBI TGFBR1 TGIF1 THBS1 THRA TIMELESS TIMP3 TLR1 TLR2 TLR4 TMF1 TOP2A TP53 TPM1 TRA2B TRAF2 TRAF4 TRAF6 TRAP1 TRAT1 TRIP10 TRIP6 TRRAP TSG101 TXLNA TYK2 UBA52 UBE2A UBE2I UBE2L6 UBE2Z UBE3A UBQLN1 UNC119 UPF2 USP7 VAMP3 VHL VIM VPS28 VPS36 VWF XPO1 XRCC4 XRCC5 YME1L1 YWHAB YWHAG YWHAH YWHAQ YWHAZ YY1 ZFP64

Column: 12859_2017_1462_MOESM4_ESM.xlsx-Sheet1-Gene_1
Caption: two criterions to evaluate the identified biomarkers (see Additional files 1, 2, 3 and **4**)  biomarker-GSE38642.xlsx, the identified biomarkers in GSE38642 dataset. (XLSX 207 kb)
Genes (988): A2M AATF ABCA1 ABCA2 ABCC8 ABCC9 ABI1 ABI2 ABL1 ABLIM1 ACACA ACP3 ACSL3 ACTA1 ACTB ACTG1 ACTL6A ACTL6B ACTN1 ACTN4 ACTR3 ACVR1 ACVR2A ADAM10 ADAM12 ADAM9 ADD1 ADGRL1 ADORA1 ADPGK ADRM1 AFAP1 AFTPH AHR AIMP2 AKAP11 AKAP6 AKAP8L AKAP9 AKT1 AKTIP ALB AMOTL2 AMPH AMY2A ANXA2 ANXA3 ANXA5 ANXA6 AP1B1 AP1G1 AP2B1 AP2M1 AP3B2 APAF1 APBA1 APBA2 APBB1 APC APCS APEX1 APH1B APLP1 APLP2 APOH APP APPBP2 ARF1 ARF6 ARHGAP1 ARHGAP17 ARHGAP26 ARHGDIA ARHGEF1 ARHGEF12 ARHGEF9 ARIH2 ARL15 ARL2 ARL3 ARL4D ARL6IP5 ARRB1 ASAH1 ASAP1 ASCC2 ATF2 ATF3 ATF4 ATF7IP ATM ATN1 ATP1B1 ATP2A1 ATP5F1C ATP6V1E1 ATR ATRX ATXN1 ATXN2 AURKA AURKB AXIN1 BACE1 BARD1 BCAR1 BCL10 BCL2 BCL3 BCL6 BCOR BCR BDKRB2 BEND5 BEX3 BGN BIRC2 BIRC3 BIRC5 BLM BLMH BMP1 BMP2 BMP6 BMPR1B BMPR2 BMX BRAF BRCA1 BTG2 BTRC BUB1 BUB1B C1QA C1R C1S C3 C5 C5orf22 CACNA1B CACNA1D CADM1 CADPS CALCOCO2 CALD1 CALM1 CALM3 CALR CAMK2B CAMK2G CAND2 CAPN1 CAPN2 CAPZA1 CARD6 CARM1 CASK CASP10 CASP4 CASP7 CASP8 CASP9 CAV1 CAV2 CBFA2T2 CBFB CBL CBLC CBX5 CCDC120 CCDC185 CCDC85B CCN1 CCN2 CCNA2 CCNB1 CCNB2 CCND1 CCND3 CCNE1 CCNK CCT5 CCT7 CD14 CD151 CD2AP CD36 CD44 CD46 CD74 CD81 CD82 CD9 CD93 CDC25B CDC25C CDC37 CDC42 CDC42EP1 CDC42EP2 CDC73 CDCP1 CDH1 CDH11 CDH2 CDH5 CDK1 CDK2 CDK5 CDK5R1 CDK5RAP3 CDK6 CDK9 CDKN1B CDKN2C CEBPA CEBPB CEBPD CEBPG CELSR3 CENPE CENPF CEP126 CEP55 CFL1 CFLAR CFTR CGN CHD1 CHD3 CHD6 CHEK1 CHGA CHGB CHM CHN1 CHPF CHUK CIRSR CLCF1 CLCN3 CLDN1 CLDN4 CLIC4 CLIC5 CLSTN1 CLTC CLU CNDP2 CNKSR2 CNOT7 CNTFR CNTN1 COL1A1 COL1A2 COL2A1 COL3A1 COL4A1 COL4A2 COL5A1 COL5A2 COL6A3 COL7A1 COMMD1 COPS2 COPS4 COPS5 COPS6 CPE CPEB1 CPM CPSF7 CREB1 CREBBP CRELD1 CRHR1 CRIP2 CRK CRKL CRMP1 CRP CRY1 CRY2 CRYAB CSK CSNK1E CSNK2A1 CSNK2A2 CSNK2B CSTF2 CTBP1 CTNNA1 CTNNB1 CTNND1 CTRB1 CTSB CTSD CTTN CUL1 CXXC4 CYFIP2 CYTH1 DAB2 DACH1 DACH2 DAD1 DAG1 DAXX DBN1 DBNL DCLRE1A DCN DCTN1 DCX DDR1 DDX11 DDX24 DDX5 DHCR24 DHX9 DLG1 DLG2 DLG3 DLG4 DLST DNAJA1 DNAJA3 DNM1 DOCK3 DPF2 DPP6 DPYSL2 DRD2 DSC2 DSCAML1 DSCC1 DSP DTNB DVL1 DYNC1I1 DYNLL1 DYNLL2 E2F6 ECPAS EDF1 EDN1 EDNRB EEA1 EEF1A1 EFEMP1 EFNA1 EFNA3 EFNA4 EFNB2 EGF EGFR EIF2AK2 EIF2S1 EIF2S2 EIF2S3 EIF3A EIF3B EIF3D EIF3G EIF3J EIF4G1 ELF3 ELK1 ELN ELP1 ENAH ENG EP300 EPAS1 EPB41L1 EPB41L3 EPHA2 EPHB2 EPHB6 EPHX2 EPS15 EPS8 ERBB2 ERBB3 ERBIN ERCC3 ESRRG ETS1 ETV1 ETV6 EVL EWSR1 EXOC2 EXOC8 EXOSC10 EXOSC2 EXOSC5 EXPH5 EZR F10 F11 F11R F2 F2R FADD FAM107A FAS FBLIM1 FBLN1 FBN1 FBP1 FBXW7 FCGR2B FCHSD2 FEZ1 FFAR1 FGA FGF12 FGF2 FGFR1 FGFR3 FGG FHL2 FKBP5 FLII FLNA FLT1 FMOD FMR1 FNBP1 FOSL2 FOXL2 FOXO3 FRMD6 FRS2 FSTL3 FTH1 FURIN FUS FXR1 FXR2 FYN FYTTD1 G3BP1 GAB2 GABARAP GAD2 GADD45B GAN GAS6 GATA1 GATA4 GATA6 GBA1 GCK GEMIN4 GEMIN5 GFI1B GGA2 GHR GIT1 GJA1 GJB1 GM2A GNA12 GNA13 GNAI1 GNAI2 GNAO1 GNAQ GNAS GNAZ GNB1 GNB2 GNB5 GNG2 GOLGA2 GOLGA5 GOLM1 GOPC GORASP2 GPAA1 GPHN GPRASP2 GPS1 GRB10 GRB2 GRIA1 GRIA2 GRIA3 GRIK2 GRIN2A GRIN2D GRIPAP1 GRK2 GRN GSK3B GSTM4 GTF3C1 GTF3C4 H1-5 H2AX HAP1 HAVCR1 HDAC1 HDAC2 HDAC4 HDAC5 HDAC7 HDHD2 HES1 HEY1 HEYL HGS HHEX HIPK2 HIPK3 HLA-DMA HLA-DMB HLA-DRA HMG20A HNF4A HNRNPD HNRNPH3 HNRNPK HNRNPUL1 HOMER2 HOOK1 HOOK3 HPRT1 HRAS HSBP1 HSF1 HSP90AA1 HSPA13 HSPA8 HSPB1 HSPG2 HTT ICAM3 ID3 IFI16 IFT20 IGF1R IGFALS IGFBP3 IGFBP5 IKBKB IKZF5 IL1R1 IL1RAP IL4R IL6 IL6R IL6ST IMMT IMPDH2 INPP5D INSR IPO13 IPO7 IRAK1 IRAK2 IRF3 IRS1 IRS2 ITCH ITGA2 ITGA3 ITGA4 ITGA5 ITGA6 ITGAV ITGB3 ITGB4 ITGB5 ITPR1 JAG1 JAK1 JAK2 JUN JUNB JUP KALRN KAT2B KAT5 KCNB1 KCNH2 KCNJ11 KCNJ2 KCNMA1 KHDRBS1 KHDRBS3 KIAA0408 KIF13A KIF15 KIF1A KIF1B KIF3A KIF5A KIF5B KIFC3 KIRREL1 KIT KLF4 KLF5 KLF6 KNG1 KPNB1 KRT14 KRT15 KRT18 KRT19 KRT5 KRT8 LAMA1 LAMA5 LIMA1 LIMK2 LMNA LMNB1 LNPEP LNX1 LONRF3 LPAR2 LPP LRP1 LRP12 LRP8 LRPAP1 LUC7L2 LYN MAD2L1 MADD MAF MAFA MAFG MAG MAGED1 MAGEE1 MAGEH1 MAGI1 MAGI2 MAN1C1 MAP1A MAP1B MAP1LC3A MAP2K6 MAP3K1 MAP3K10 MAP3K12 MAP3K3 MAP3K5 MAP6 MAPK1 MAPK10 MAPK14 MAPK3 MAPK8 MAPK8IP1 MAPK8IP2 MAPKAPK2 MAPT MARK4 MBD1 MBIP MBP MCL1 MCM4 MCM6 MCM7 MCRS1 MECP2 MED15 MED17 MEF2A MET MITF MLPH MME MMP10 MMP14 MMP2 MMP7 MRE11 MST1R MTOR MUC1 MYC MYH9 MYL12A MYO16 MYO3A MYO5A MYO5B NAA16 NAPA NCK2 NCOA1 NCOA2 NCOA6 NDC80 NDN NDUFB8 NECAB2 NECAP2 NEDD4 NEDD9 NEFH NEK1 NEK6 NFASC NFKB1 NFKB2 NFKBIA NFKBIE NFYA NFYB NHERF1 NID1 NLGN1 NMI NOM1 NOTCH2 NQO1 NR0B2 NR1D1 NR1H4 NR3C1 NR3C2 NR5A2 NRAP NRAS NRP2 NRXN1 NSF NUCLEOLIN NUMA1 NUP214 NXF1 OCLN OCRL ODF2 PABPC1 PABPC4 PACS1 PAK1 PAK3 PAPPA PARD3 PATJ PAX6 PCBP1 PCDH1 PCNA PDCD5 PDE4D PDGFRA PDGFRB PDHA1 PDLIM7 PECAM1 PEG3 PER1 PER2 PEX19 PEX7 PFKFB2 PFN1 PFN2 PGR PHB1 PHLDA1 PHYH PIAS1 PIAS2 PIGK PIK3R1 PIK3R3 PIN1 PKD2 PKIB PKN1 PKP2 PLAT PLAU PLCD1 PLCG1 PLCL2 PLEKHF2 PLG PLK1 PLSCR1 PMEPA1 POLA1 POLB POLR2A PPARD PPFIBP1 PPL PPP1CA PPP2R1A PPP2R1B PRKACA PRKCD PRKCE PRKCH PRKCZ PRPF40A PRPF6 PRPF8 PRRX1 PRSS23 PRTN3 PSAP PSEN2 PSMA1 PSMA2 PSMA3 PSMA4 PSMA5 PSMD4 PTBP1 PTK2 PTPN11 PTPN12 PTPN13 PTPN14 PTPN6 PTPRF PTPRN PTPRN2 PXN RAB22A RAB27A RAB3B RAB3C RAB3GAP1 RAB5A RAB6A RAB6B RABAC1 RACK1 RAD1 RAD21 RAD23A RAD51 RAF1 RAN RANBP1 RANBP9 RAP2B RAPGEF1 RAPGEF4 RARG RASA1 RASD2 RASSF5 RB1 RBP4 RBPMS REL RELA RERE RHPN2 RIMS2 RIPK2 RMND5A RNF146 RNF2 ROBO2 RPA2 RPS6KA1 RTN4 RUNX1 RXRA SAMD4A SAT1 SCG2 SCNN1A SCNN1G SCRIB SDC2 SDCBP2 SERPINB9 SERPINE1 SFN SFPQ SH3D19 SH3GL2 SHB SHC1 SIL1 SIRT1 SKIL SLC3A2 SLC6A4 SMAD2 SMAD3 SMAD4 SMAD7 SMAD9 SMARCA2 SMARCA4 SMURF1 SMURF2 SNAP23 SNAP25 SNRPB SNRPD1 SNRPD2 SNRPD3 SNTA1 SNU13 SOCS2 SPARC SPART SPTAN1 SPTBN1 SRC SRF SST ST3GAL3 STX16 STX1A STX2 STX4 STX7 STXBP2 SVIL SYP SYT1 TAF1A TCF4 TCHP TEAD2 TEAD4 TEC TENT5A TENT5C TEP1 TES TGFB1 TGFB2 TGIF1 THBS1 TJP1 TJP2 TLE5 TLN1 TNFAIP3 TNFRSF10A TNFRSF12A TNFRSF1A TNFRSF9 TNKS TNNI2 TOLLIP TOP1 TOP2A TP53BP2 TP73 TPR TRAF1 TRAF5 TRIB2 TRPC1 TUBA4A TXN TXNIP U2AF1 UBE3A UBQLN4 UTP14A VAMP2 VASP VIM VPS11 VPS16 VPS18 WASHC3 WDR33 WDR77 WEE1 YJU2B YWHAB ZFYVE9 ZHX1

Column: 12859_2017_1462_MOESM4_ESM.xlsx-Sheet1-Gene_2
Caption: two criterions to evaluate the identified biomarkers (see Additional files 1, 2, 3 and **4**)  biomarker-GSE38642.xlsx, the identified biomarkers in GSE38642 dataset. (XLSX 207 kb)
Genes (1047): ACTG1 ADGRL1 AFAP1 AKTIP ANXA5 AP1G1 AP2M1 APLP1 APLP2 APP APPBP2 ARHGAP17 ARHGEF12 ASAP1 ATF7IP ATM ATP6V1H BACE1 BCAR1 BCL3 BCR BEX3 BGN BLMH BMPR1B BRCA1 C4BPA C5 C7 CALM3 CALR CAMK2G CAMKK1 CAP1 CAPN1 CAPNS1 CARD10 CASP4 CASP7 CASP8 CASP9 CBFA2T2 CBFB CBL CCDC85B CCNB1 CCND1 CCND3 CCNK CCT5 CD2AP CD40 CD44 CD93 CDC20 CDC25C CDC42EP1 CDC73 CDH1 CDK1 CDK2 CDK4 CDK5 CDK5R1 CDK5RAP1 CDK5RAP2 CDK6 CDKN1A CDKN1B CDKN2C CDKN3 CEBPA CEBPB CEBPD CENPE CENPF CEP126 CEP55 CFB CFI CFL1 CFLAR CHEK1 CHGB CHN1 CLSPN CLSTN1 CLTC CLU CNN2 CNOT7 CNTFR COL1A1 COL4A1 COL4A2 COL5A1 COL5A2 COL5A3 COL7A1 COMMD8 COMP COPS4 COPS6 CPSF7 CREB1 CREBBP CRHR1 CRK CRKL CRMP1 CRP CSK CSNK1E CSNK2A1 CSNK2A2 CSNK2B CSTF3 CTBP1 CTNNA1 CTNNB1 CTNND1 CTSD CTTN CUL1 CXCL8 DAB1 DAXX DCX DDIT3 DDR1 DDR2 DENND2B DHX9 DLG2 DLG4 DNAJC6 DNM1 DNMBP DPT DPYSL2 DSG2 DVL1 DVL2 DYNLL2 DYNLRB1 EDF1 EEF1A1 EGF EGFR EIF2AK2 EIF2S2 EIF3B EIF3G EIF3J EIF4G1 EIF5 EIF6 ELF3 ELK1 ELN ELP1 EMG1 ENAH EP300 EPB41L1 EPB41L3 EPHA2 EPHB2 EPHB4 EPHB6 EPS15 EPS8 ERBB2 ERBB3 ERBIN ERCC3 ETS1 ETV6 EWSR1 EXOC8 EXOSC5 EZR F10 F11R F2RL1 F2RL2 F8 FADD FBP1 FCGR2A FCGR2B FCHSD2 FGF2 FGFBP1 FGFR1 FGFR3 FGG FLII FLNA FNBP1 FNTA FOXM1 FOXO3 FRS2 FSTL3 FXR1 FXR2 FYN GABARAP GAD2 GADD45B GATA4 GATA6 GCG GDA GDF5 GEMIN5 GFI1B GGA2 GIT1 GJA1 GLP1R GLS2 GNA12 GNA13 GNAI1 GNAI2 GNAO1 GNAS GNAZ GNB1 GNE GNG2 GNG7 GOLGA2 GOLM1 GOPC GORASP2 GP2 GPC3 GPHN GPLD1 GPSM2 GRB10 GRB2 GRB7 GRIA3 GRID2 GRIK2 GRIK5 GRIN2A GRIN2D GRIPAP1 GRM7 GRN GSK3B GSN GTF3C1 GTF3C4 HBEGF HDAC1 HDAC2 HDAC4 HDAC5 HDAC7 HDHD2 HEXA HEY1 HGS HHEX HIP1 HIPK2 HLA-DMA HLA-DMB HLA-DRA HLA-DRB1 HMG20A HNF4A HNRNPAB HNRNPC HNRNPD HNRNPU HOMER2 HOMER3 HOOK1 HRAS HSBP1 HSF1 HSP90AA1 HSPA5 HSPA8 HSPB1 HSPB8 HSPG2 HSPH1 HTRA1 HTRA2 HTT ICAM1 ID3 IFI16 IGF1R IGF2R IGFBP3 IGFBP5 IKBKB IL18 IL1B IL6ST ILF3 IMMT INHBA INPP5D INPPL1 INS INSR IRAK1 IRAK2 IRS1 ITCH ITGA2 ITGA3 ITGA4 ITGA5 ITGA6 ITGAV ITGB3 ITGB4 ITGB5 ITGB6 ITM2B ITM2C ITPKA ITPR1 JAK1 JAK2 JUN JUNB JUP KALRN KARS1 KAT2B KAT5 KBTBD7 KCNH2 KCNJ11 KCNJ2 KCNJ8 KDELR1 KDR KHDRBS1 KIAA0408 KIDINS220 KIF11 KIF13A KIF15 KIF1A KIF1B KIF3B KIF3C KIF5B KIF5C KIFBP KIT KL KLC2 KLF12 KLF6 KLHL3 KNG1 KRT15 KRT17 KRT18 KRT19 KRT5 KRT6A KRT6B KRT7 KRT8 KRTAP4-12 L1CAM LAMA1 LAMA5 LAMC1 LAPTM5 LDB1 LDLRAP1 LDOC1 LGALS3BP LGALS8 LIMK2 LMNA LNX1 LPP LRP1 LRP8 LRRFIP1 LSM10 LTBP1 LUC7L2 LYN MAD2L1 MAF MAFA MAFG MAGED1 MAGI1 MAGI2 MALL MAN2A2 MAP1A MAP1B MAP1LC3A MAP3K10 MAP3K13 MAP4K1 MAPK1 MAPK14 MAPK3 MAPK4 MAPK8 MAPK8IP1 MAPK8IP2 MAPKAP1 MAPKAPK2 MAPKAPK5 MAPRE1 MAPT MBD1 MBP MCL1 MCM3 MCM4 MCM6 MCM7 MDFI MED15 MED31 MEF2A MELK MERTK MET METAP2 MGST2 MKI67 MME MMP1 MMP14 MMP2 MMP3 MMP7 MMP9 MPDZ MRE11 MSN MST1R MTOR MTSS1 MUC1 MYC MYCBP MYD88 MYH9 MYO10 MYO1E MYO5A NACA NAP1L5 NAPA NBEA NBN NCK1 NCK2 NCKAP1 NCOA1 NCOA2 NCOA3 NCOA4 NCOA6 NCOR1 NCSTN NDC80 NDRG1 NDUFB3 NECAB2 NECTIN3 NEDD4 NEDD9 NEK1 NEK6 NEUROD1 NF2 NFASC NFE2L1 NFKB1 NFKB2 NFKBIA NFKBIE NFYA NFYB NHERF1 NID1 NIPSNAP3A NKIRAS1 NME1 NMI NOP2 NOTCH1 NOTCH2 NPDC1 NR0B2 NR1D2 NR1H4 NR3C1 NR3C2 NR5A2 NRAP NRCAM NRP2 NRXN1 NSF NSFL1C NT5E NTAQ1 NTRK2 NUCB1 NUCLEOLIN NUF2 NUMA1 NUMB NXF1 OCLN OCRL ONECUT1 OPRD1 OSMR PA2G4 PABPC1 PABPC4 PACS1 PAFAH1B1 PAG1 PAIP2B PAK1 PAK2 PAM PARD3 PAX6 PBK PCBP1 PCDHA4 PCLO PCM1 PCNA PCNT PCOLCE PCYT1A PDCD11 PDE4D PDE4DIP PDGFRA PDGFRB PDK3 PDX1 PDZD2 PDZK1 PECAM1 PER1 PER2 PER3 PFKFB2 PFN1 PFN2 PGF PGR PHB1 PHLDA1 PHYH PIAS1 PIAS2 PIAS3 PIAS4 PIGK PIGT PIK3CG PIK3R1 PIK3R2 PIK3R3 PIN1 PKN1 PKP1 PLAT PLAUR PLCD1 PLCE1 PLCG1 PLCL2 PLD2 PLEKHF2 PLG PLK1 PLSCR1 PMEPA1 PMF1 PNMA1 PNRC1 POLB POLR2A POLR2D POLR2L POLR3F PPARD PPARGC1A PPFIA1 PPOX PPP1CA PPP1R13L PPP2CA PPP2R1A PPP2R1B PRAF2 PRC1 PRDX1 PRKACA PRKACB PRKAR1A PRKAR2B PRKCA PRKCD PRKCE PRKCH PRKCZ PRKD1 PRMT1 PRMT5 PRNP PROX1 PRPF40A PRPF8 PRTN3 PSAP PSEN1 PSEN2 PSMA1 PSMA2 PSMA3 PSMA4 PSMA5 PSMA6 PSMA7 PSMD4 PTBP1 PTCH1 PTEN PTGES3 PTGFRN PTHLH PTK2 PTPN1 PTPN11 PTPN12 PTPN13 PTPN14 PTPN18 PTPN6 PTPRF PTPRJ PTPRM PTPRN PTTG1 PTX3 PXMP4 PXN RAB11A RAB14 RAB1A RAB22A RAB27A RAB27B RAB2A RAB3B RAB3GAP2 RAB4A RAB5A RAB5B RAB6A RAB9A RABAC1 RABEP1 RABGAP1 RACGAP1 RACK1 RAD17 RAD21 RAD23A RAD51 RAD51AP1 RAF1 RALB RAN RANBP1 RANBP9 RAP1GAP RAPGEF1 RAPGEF2 RAPGEF4 RARG RASA1 RASD1 RASD2 RASGRP3 RASSF5 RASSF8 RB1 RBL2 RBM19 RBM23 RBPMS RCBTB2 RCC1 REL RELA RELB RELN RERE RFC1 RGS16 RGS3 RGS4 RGS5 RGS7 RHOQ RHPN2 RIMS2 RIPK2 RNF146 ROBO2 ROGDI RORB ROS1 RPA2 RPH3A RPH3AL RPL14 RPS3A RPS6KA1 RRAS2 RRM2 RTN4 RTN4R RUNDC3A RUNX1 RXRA RXRG RYBP RYK S100A11 SAFB SAT1 SCAPER SCG3 SCN1B SCN3B SCN8A SDC2 SDCBP2 SEMA3C SERPINA3 SERPINA5 SERPINB2 SERPINB6 SERPINB9 SERPINE1 SERPING1 SFN SFPQ SGK1 SGK3 SGSM2 SH2D3A SH2D4A SH3BGRL3 SH3D19 SH3GL2 SH3GL3 SHANK2 SHB SHBG SHC1 SIAH1 SIRT1 SIRT2 SKIL SLC3A2 SLC40A1 SLC6A4 SLC7A8 SMAD1 SMAD2 SMAD3 SMAD4 SMAD7 SMAD9 SMARCA2 SMARCA4 SMARCC1 SMARCE1 SMC1A SMPD1 SMURF1 SMURF2 SNAP23 SNAP25 SNAP91 SNAPC3 SNCA SNRNP70 SNRPA SNRPB SNRPD1 SNRPD2 SNRPF SNTA1 SNW1 SNX13 SNX15 SOCS3 SORT1 SOS1 SOS2 SP1 SPAG5 SPARC SPART SPG21 SPI1 SPOCK1 SPRED1 SPSB1 SPTAN1 SPTB SPTBN1 SPTBN2 SPTBN4 SRC SREBF1 SRF SRGAP1 SS18 SSB SSRP1 SSTR2 SSTR3 SSTR5 STAG2 STAP2 STAT1 STAT3 STAT5A STAT5B STAT6 STAU2 STIP1 STRAP STUB1 STX1A STX4 STXBP1 STXBP2 STXBP5 SVEP1 SVIL SYK SYN1 SYNJ1 SYP SYT1 SYT11 SYT13 SYT4 SYT5 SYT7 SYT9 SYTL2 TAF1D TANC1 TBP TCF3 TCF4 TCHP TCP1 TCTA TEAD2 TEC TENT5C TERF2IP TES TFE3 TGFA TGFB1 TGFB2 TGFBI TGFBR1 TGFBR2 TGFBR3 TGFBRAP1 TGIF1 TGIF2 TGM2 THBS1 THBS2 THRA TIAM1 TIMELESS TIMP2 TIMP3 TINAGL1 TJP1 TJP2 TJP3 TLE1 TLN1 TM4SF1 TMEM222 TMPO TMSB4X TNC TNFAIP1 TNFAIP3 TNFAIP6 TNFRSF10A TNFRSF10B TNFRSF10D TNFSF11 TNIP1 TNKS TNKS2 TNNI1 TNNT1 TNR TNS2 TOLLIP TOM1L1 TOP1 TOP2A TOX4 TP53 TP53BP1 TP53BP2 TP73 TPR TPX2 TRADD TRAF1 TRAF2 TRAF4 TRAF5 TRAK1 TRIM25 TRIM37 TRIM9 TRIO TRIP13 TRIP4 TRIP6 TRPC1 TRPC4 TSC22D1 TSC22D3 TSPAN7 TSPYL4 TTBK1 TTR TUBA4A TWSG1 TXN TXNIP TXNRD1 U2AF1 U2AF2 UBB UBE2I UBE3A UBE3C UBQLN1 UBQLN2 UBQLN4 UCHL1 UCN3 UNC119 URB2 USP10 USP2 USP6NL USP7 UTP14A VAMP2 VAMP4 VAMP8 VAPB VASP VAV1 VAV3 VCAN VCL VIM VPS33A VPS41 VSIG4 VTN WAS WASF1 WASHC2C WASL WBP11 WDR33 WDR7 WEE1 WWP1 WWP2 WWTR1 XIAP XPC XRCC6 YAP1 YBX1 YES1 YWHAB YWHAE YWHAG YWHAH YWHAQ YWHAZ ZBTB16 ZDHHC17 ZFAND6 ZFYVE9 ZHX1 ZHX3 ZMYND8 ZNF148 ZNF24 ZNF451 ZNF609 ZNF652 ZNRD2 ZYX
